Gene lists read by software from the paper's tables and supplementary files (Rummagene). Names were converted to human gene symbols, whatever the organism studied; row order is not kept.

Genes (37): APC, ATM, BCL2, BNIP3, BRCA1, BRCA2, CACNA1A, CACNA1G, CADM1, CASP8, CCND2, CD44, CDH13, CDKN1B, CHFR, DAPK1, DLC1, ESR1, FHIT, GSTP1, H2AX, HIC1, HLTF, ID4, MLH1, PRDM2, PTEN, RARB, RASSF1, RUNX3, SCGB3A1, SFRP4, SFRP5, TIMP3, TP73, TWIST1, VHL
Column: 12967_2016_1014_MOESM2_ESM.docx-0-Gene

Paper: PMC5006561
